Source: Rummagene, which extracts columns of genes from supplementary tables. Genes are given as human symbols even where the study used another organism, and not in the table's order.

Genes (26): RTN4 RARS1 ENTPD6 NUP58 GABARAPL1 ARL2 DNAJC5 ZNF622 CCND3 TMEM109 MAP7 PLEKHB2 ATF6 ANXA11 RPS6KA3 BCR CDS2 ANLN SPRYD3 PRDM4 PTH2 VPS33B ANAPC13 KIF3B ARG2 ARHGDIA
Column: 1476-4598-12-92.pdf-3-Gene_name; 1476-4598-12-92.pdf-3-Gene_name_1; 1476-4598-12-92.nxml--Gene_name
Caption: were considered positive. In total, 18 mRNAs were identified as candidate miR-16 targets (Table **2**)  Candidate miR-16 targets predicted by TargetScan, PicTar and miRandaARL2CDS2ANAPC13NUPL1MAP7ARG2RTN4RARSPRDM4SPRYD3ATF6TMEM109RPS6KA3BCRKIF3BENTPD6CCND3ARHGDIAGABARAPL1PLEKHB2FLJ11149DNAJC5ZNF622ANXA11VPS33BANLNPTH2

Genes (36): SPRYD3 DNAJC5 CCNE1 RARS1 CDS2 ANAPC13 MAP7 PLEKHB2 ATF6 CCND3 ARG2 ARL2 SLC35A4 ZNF622 RTN4 ANXA11 NUP58 ANLN PRDM4 KIF3B MRPL20 TOMM34 ENTREP3 ARHGDIA XKR8 BCR RNF111 ENTPD6 PTH2 VPS33B MMS19 TMEM109 ALG3 GABARAPL1 VTI1B RPS6KA3
Column: 1476-4598-12-92-S1.pdf-0-Unnamed_0
Caption: We then determined whether the overexpression or knockdown of miR-**1**  Additional file 1: Figure S1Regulation of PRDM4 expression by miR-16. (A) Relative quantification RT-PCR analysis of PRDM4 mRNA levels in A549 cells treated with pre-miR-16, pre-miR-control, anti-miR-16 or anti-miR-control. (B) Western blot analysis of PRDM4 protein levels in A549 cells treated with pre-miR-16, pre-miR-control, anti-miR-16 or anti-miR-control. Left panel: representative image; right panel: quantitative analysis. (C and D) Efficient overexpression or knockdown of PRDM4 expression. For knockdown of PRDM4, siRNA against PRDM4 and a scrambled control siRNA were transfected into A549 cells. For overexpression of PRDM4, PRDM4 overexpressing plasmid and an empty plasmid were transfected into A549 cells. Cells were harvested at 24 h post-transfection. PRDM4 mRNA and protein levels were assessed by relative quantification RT-PCR (C) and Western blotting (D). Left panel: quantitative analysis; right panel: representative image. (E) MTT cell viability assay at 12, 24, 36, and 48 h after transfection of A549 cells with equal doses of control siRNA or siRNA against PRDM4. (F) A549 cells transfected with equal doses of pre-miR-control, pre-miR-16, control siRNA or siRNA against PRDM4 were labeled with FITC-Annexin V/PI, and serum deprivation-induced apoptosis was measured by flow cytometry. (G) Quantification of the apoptotic cells in panel F. (H) A549 cells were transfected with equal doses of control siRNA or siRNA against PRDM4. Cell cycle profiles were analyzed using flow cytometry. Shown in the panel are histograms of cell numbers (y axis) against DNA content (x axis) determined by measuring fluorescence intensity. (I) Quantification of the percentages of cells in the G0/G1, S, and G2/M phases in panel H. (mean ± SD; ** p < 0.01; *** p < 0.001). Table S1. mRNAs identified as downregulated in cells overexpressing miR-16 by this study and our previous study  Click here for file

Genes (5): PPP1R11 EOLA1 KIF1B NECAP1 SMURF2
Column: 1476-4598-12-92-S1.pdf-1-CHPT1

Paper: PMC3751425
